Source: Rummagene, which extracts columns of genes from supplementary tables. Genes are given as human symbols even where the study used another organism, and not in the table's order.

Genes (794): SLC38A1, PDIK1L, SLC19A2, PIM3, ZSWIM6, SLC20A2, RAB3IP, NPC1, NFE2L2, BTN3A2, WDR81, OR5H2, KMT5B, EPHB1, ATXN3L, TP53INP2, TOB2, DUSP1, ANGPTL2, PODXL, RBM11, SLC25A30, FGF6, COA7, AGO2, RAPGEF1, NAALAD2, CTDSP2, DDIT4, IL17RA, AP3M2, KLHL40, KIT, MYH10, TAOK2, HMGCLL1, MAFF, SLC35A1, ALG2, UCP3, ZKSCAN2, IL33, SLC7A6, KPNA2, ACTN4, ANKRD26, DMXL2, SYNJ2, MAP3K2, IRF1, NOS3, GOLPH3L, MX2, KLHL21, HEMK2, MAMDC2, ZNF443, OSGIN1, RBL1, TRPM7, SOX7, IER5, CFAP97D1, EPHX3, HS3ST5, ANXA3, SNAPC1, CCDC88C, SLC3A2, CIC, ASPN, ERMARD, DBP, DNAJC28, MKNK2, OR8K5, FOSB, FAM124B, TTLL13, PDGFA, IFRD1, ZCCHC8, KIAA0408, ZNF33A, POP1, PPDPFL, PDE4D, RRS1, TIA1, LAMA4, ENG, MMS22L, TMEM140, LRRC66, H6PD, DENND2C, TRIM52, TP53INP1, CCDC146, FAM43A, EEIG1, FAXDC2, MYLK4, FAM110B, RSRP1, RNF125, GNG11, LFNG, ENAM, PTTG2, ATP1B3, MCC, MT1X, B3GNT5, ATP6V1F, ZNF658, TCAIM, EYA1, ZBTB41, TET1, ESYT1, LXN, ZMYM1, ZNF705A, ZBTB16, NMRK2, NAIP, TYRP1, METTL4, JUNB, HERC3, MAOA, ST6GAL1, RAB11FIP1, ISOC1, PTPN4, FOSL2, TXNDC11, IDI1, AGPAT2, CC2D2A, TANGO2, TMEM120B, SETDB2, ST3GAL5, DENND10, DAAM1, SEPTIN11, TLE3, B3GLCT, NT5C2, CDS2, SEC16B, GPX3, CNPY1, DNAJB5, TMEM87B, SH2B3, ENTREP1, PPP1R3B, IFI44, IFI44L, IRF2BP2, KLF13, SAMTOR, RHOJ, CDKN1A, RPL7A, TAS2R31, GPR157, BTBD8, DHX35, WNT9A, PPP1R3C, CERK, MAFG, NNMT, SLC11A2, CEBPB, LONRF3, MAP2K3, USF3, PIK3IP1, TBC1D8, ATOH8, JAK2, ANKRD1, UAP1L1, ATXN7L1, SH3BP5L, BMP5, PREX2, H3-5, OFD1, STEAP1B, SLC38A4, ELL2, APEX1, DLL1, SCML1, NR1D2, ARHGEF37, LRRC38, TAS2R13, SLC25A40, ANKRD29, FNIP2, TMEM209, ZHX3, P2RX6, CDCA7L, SLC38A9, PDE2A, SLC22A3, PITPNC1, WDR74, SAMD13, ARHGAP24, TGIF1, CEP162, MT1HL1, SMG1, TMCC3, MTMR4, ZBTB43, ABHD2, C1QTNF9B, S1PR1, PFKP, PKD1L1, PCDH9, ZFP36L1, GAB1, CARF, IP6K3, CILK1, MT1M, SLC22A5, OR4A47, ZNF471, CPT1A, COLGALT2, CD300LG, AP5M1, CLEC2D, FANCM, PDE10A, RCN1, SLC20A1, PKN3, PPP1R10, NCEH1, LATS2, SLC18B1, GABARAPL1, ERG, SLC16A10, XPO4, RSPO3, TRIM45, JCAD, SMG8, ATF3, MAFK, ZCCHC2, DYRK2, GTF2IRD1, ANKRD9, IFT81, ALG10, CNNM4, PLXNC1, FGFBP2, PPM1K, SLFN11, TRMT2B, PLXNA2, DIXDC1, ASB18, PDP1, HEYL, CX3CR1, FOXN2, GNAL, TAS2R19, SOS1, GZF1, ARHGAP19, KPNA5, RIMOC1, RAB15, NOP58, SLC37A1, FKBP5, P2RY8, TNFRSF1B, PERM1, PLEKHF1, KLHL31, HMCN1, GEM, TESPA1, NRG1, IL6R, CEP44, RASA1, ATXN7L2, ANGPT1, CTXN3, RARA, THBD, SLC35A5, CNTNAP3, SIRAL2, ZNF331, NPHP1, BCAR1, MAB21L1, IER3, FTL, DLGAP4, SLC16A12, CMKLR1, CHST3, NRN1, ACVR2A, INSIG2, APOL4, IER2, MT1G, CCDC66, PER3, NR4A1, PRKACB, CRISPLD2, ABCG1, SMAD7, CISH, AQP3, CBARP, NDRG3, PHKG1, ZNF740, PWWP3B, OR4X1, ABCA10, SRGN, PARG, RHOBTB1, MT1H, PRKAG2, WNK1, ZCCHC9, GARIN4, ANGPTL4, VEGFD, SEMA6D, POR, MYO1C, SLC66A2, STOM, MAGI1, ZDBF2, ZNF273, MEOX2, ZNF33B, GLCCI1, TFIP11, MYC, HFM1, KCNQ4, ABRA, TP63, VGLL2, EGR1, SH3GL1, NOCT, EGR3, FJX1, PLOD2, MSTN, ITGB6, ZNF383, EMP1, CFAP69, NCAPD2, RFTN2, DET1, RNF150, GPCPD1, ASB15, IKZF2, PIK3C2B, POLR2A, TXLNA, GLUL, USP2, LTBP1, ABCA5, PPFIA4, TNFRSF1A, KRT6B, ADAM22, BCL2L1, RAP2A, CTTNBP2NL, SIM1, DDX60L, HK2, EIF5, ADH1A, FCN3, ZFP3, CCDC141, TNFRSF12A, KDR, TEX12, GNPDA2, IRS2, TTLL7, ADAMTS9, MAP3K14, GK5, JUN, HES4, PUS7L, GEN1, CES3, TSC22D2, ZNF618, SLC39A14, FBXO4, RESF1, NFIL3, PDE7A, CLCN5, SRA1, CSRNP1, CLCN6, RTN4RL1, ADAMTS1, XIRP1, HERC6, RGS2, ADH1C, ADGRL2, HAPLN3, PRPH2, KIAA0586, RAET1E, ALG11, AIF1L, PHACTR2, DGKD, MSS51, ATPSCKMT, ERCC4, AADAT, CRK, DACH1, KLF10, SPX, CDADC1, C1QTNF3, KLF3, SPTSSA, TRIM7, RETREG1, FRK, FAM20C, AK9, STARD7, RND3, TCEANC, BTN3A1, MCRIP1, FMO2, RRAGC, SLC6A8, MCCD1, FOS, HEY1, GADD45A, PDK4, IFT20, ARHGAP28, GPAT3, PPP1R27, FGFR1, CEP170, OTUD1, KAT6B, LINGO4, JUND, OR1E2, PTTG1, PTGDR, MAP3K6, CCDC9B, ZFP14, KDM4A, SMAD3, METTL24, SLC25A25, NR3C2, NIPAL3, KANSL1L, PPARGC1B, ITPR3, FAP, ZMYND8, GADD45B, AVIL, ZC3H12A, GNPDA1, PPTC7, MYLIP, ETS2, FZD7, KCNJ2, MRTFB, RASD1, MIA2, RPGRIP1L, SIK2, DUSP10, REEP2, SLC25A18, ARHGAP18, SLC38A3, ATOSA, PDE1A, PLEKHG2, SDC4, TOB1, SLC25A33, KLF6, MAT2A, MED26, MPHOSPH9, ACTB, ENC1, TM4SF18, CRY1, STH, FOXO1, EEIG2, TENT5C, SPRR2A, ARRDC4, FILIP1L, PPIP5K2, GSAP, WHAMM, PIK3R1, ANO2, TMEM70, MYOD1, ZMIZ1, C19orf12, NUFIP2, TMEM220, PCNT, KBTBD2, JOSD1, SHISA2, PLEKHG1, KLRG1, PPARD, ESR1, KLF11, LRRC8B, SLC26A11, BACH1, LRRTM4, PRPF39, PHLPP2, NR4A3, SGK1, RAB30, TRIB1, E2F3, FN3K, SAMD9L, PRMT2, APPL2, LPIN1, PI15, RRAD, WLS, ZBTB21, AVPI1, UPF3B, AOPEP, STXBP1, ITPRIP, SGPL1, TM6SF1, LRRC37B, TEK, SLC28A1, CSF3, PFKFB1, STC2, MAFB, HAUS6, RIGI, PPP2R1B, FLCN, NHERF2, JMY, CCN1, SLC7A5, ASB2, MNT, DIPK1A, MCTP1, SLC12A2, PPRC1, HDAC9, LPL, SPATS2, PDE8A, OLFML1, DDIT3, RPS3, KLHL3, PMP22, SOCS7, TOGARAM1, IRF2BPL, MROH8, FAM111A, ELMOD2, MIDN, RIMKLB, TRA2A, SMAD1, EPHB4, STARD9, PIP4P1, VPS18, CCNL1, DDR2, C5orf63, ACVR1, ZNF100, CPEB3, IFT80, FAM135A, ZC3H6, PKDCC, THRB, SNN, PXDC1, ATP1B4, EMCN, BAIAP2, MEOX1, EIF4A1, CYP2R1, CHST15, PXT1, CASP8AP2, SMPDL3A, FZD4, DNAJB1, TLE1, CMAS, DORIP1, BBS9, ERRFI1, SLC16A3, ALPK3, C20orf204, MOCS2, CCDC68, BHLHE40, IL1R1, MT2A, FAT4, METTL25, ERCC6L2, LRRN1, HES1, HLF, BOLL, TLCD3A, CD58, PDZD2, USP36, DIAPH1, BCO2, ARB2A, FLRT3, RHOBTB2, SEMA3C, ATP2C1, RIPOR2, FLRT2, APBB3, FABP7, SLC46A3, SLC2A12, VRK1, SLC16A6, CHMP1B, SLC15A4, SPOPL, HSPA8, EIF2AK3, RELT, IDH1, ADAM15, ZNF189, ZFAND5, SH3BP5, TOGARAM2, PLIN4, SIKE1, ANKAR, TRIM63, MKKS, SRSF5, CORO1C, CPEB4, KY, TOR3A, DOK7, SYNPR, PLCB4, VSIG10, MRE11, POPDC2, ADM, LRIG2, CHAC1, B3GALT1, NEDD9, GDNF, TTC14, FBXL20, TPCN1, GLIPR1L2, MT4, SEPHS2, ZNF445, MYO10, TIMP3, FAM13C, FBXW7, DLL4, NAP1L5, C1QTNF9, ERMP1, PPARGC1A, ANKRD36C, DCP2, TMEM131L, BCAS2, ASB5, CEP85, ZNF717, BBS4, PIM1, ZNF248, USP54, MYOG, PPP1R15A, VHL, INO80C, MACO1, ZNF20, GALNT15, USP40, ADRB2, GBP1, MT1B, SLC9B2, FMNL2, CHSY3, H1-4, TBX3, VEGFA, LMOD1, DAPK3, ABLIM3, PHC2, ANKRD36B, ZFHX4, TCF4, RPS2, POLD3, ARRDC2
Column: pone.0223024.s004.xlsx-Tabel_S1-Table_S1_Differentially_expressed_genes_in_skeletal_muscle_after_sprint_exercise_in_7_men_and_7_women_q-value_false_discovery_rate
Caption: upregulated genes are presented in Table 1 and all 879 genes are presented in **S1 Table**  Differentially expressed genes.(XLSX)  Click here for additional data file

Genes (14): TM4SF18, PARG, EYA1, OLFML1, SEC16B, KLRG1, DYRK2, ATP2C1, RIMOC1, MAMDC2, WLS, MYO10, TMEM131L, HDAC9
Column: pone.0223024.s008.xlsx-Table_S5-Table_S5_Genes_regulated_in_common_by_sprint_exrercise_sp_and_control_cont_experiments
Caption: were upregulated and 14 genes were downregulated in common between controls and sprint exercise (**S5 Table**)  Controls.(XLSX)  Click here for additional data file

Genes (5): FKBP5, TNFRSF1B, RARA, MT1H, KLF10
Column: pone.0223024.s008.xlsx-Table_S5-Unnamed_1
Caption: were upregulated and 14 genes were downregulated in common between controls and sprint exercise (**S5 Table**)  Controls.(XLSX)  Click here for additional data file

Paper: PMC6812755
